Paper: PMC8417186
Gene lists read by software from the paper's tables and supplementary files (Rummagene). Names were converted to human gene symbols, whatever the organism studied; row order is not kept.

Column: 10815_2021_2191_MOESM4_ESM.docx-1-Unnamed_0
Caption: the CG group, mainly due to the round-headed morphology with absent acrosomes (Supplementary Table **1**)  (DOCX 25 kb)
Genes (22): MORN2, SPATA16, WNT9B, KLHL10, STC2, KLHDC3, CNBD2, RNF8, DPY19L2, PICK1, IQCF1, SPEM1, OVGP1, UBR2, SLC71A1, CALR3, TXNRD3, ADAM21, HSPA1L, PAPPA, NEK2, H1-7

Column: 10815_2021_2191_MOESM4_ESM.docx-2-Gene
Caption: the CG group, mainly due to the round-headed morphology with absent acrosomes (Supplementary Table **1**)  (DOCX 25 kb)
Genes (13): TGFB3, SMCP, GATA1, CRHR1, SEMG2, RMI1, LHX9, FOXL2, SEMG1, ACVR1C, CSF1, NAMPT, CBX2

Column: 10815_2021_2191_MOESM4_ESM.docx-3-Gene
Caption: the CG group, mainly due to the round-headed morphology with absent acrosomes (Supplementary Table **1**)  (DOCX 25 kb)
Genes (13): HBA1, NEK2, DMRTA1, HBB, FAM50A, PHACTR4, NT5DC1, LYL1, GRHL2, NME4, HBA2, UBR2, MED1

Column: 10815_2021_2191_MOESM4_ESM.docx-4-Unnamed_0
Caption: the CG group, mainly due to the round-headed morphology with absent acrosomes (Supplementary Table **1**)  (DOCX 25 kb)
Genes (6): BAG5, DPY19L2, RCC1, SPACA4, H1-5, H1-7

Column: 10815_2021_2191_MOESM4_ESM.docx-5-Gene
Caption: the CG group, mainly due to the round-headed morphology with absent acrosomes (Supplementary Table **1**)  (DOCX 25 kb)
Genes (7): NLRP5, PLCZ1, DPY19L2, PIWIL1, SPATA16, BSX, PICK1
